Paper: PMC10244518
Gene lists read by software from the paper's tables and supplementary files (Rummagene). Names were converted to human gene symbols, whatever the organism studied; row order is not kept.

Column: Datasheet1.pdf-0-Unnamed_1
Genes (43): A2M, ACTR5, ANGPTL3, APCS, APMAP, APOA2, APOA4, APOA5, APOB, APOC1, APOC2, APOC3, APOC4, APOD, APOE, APOF, APOM, ATP5F1B, AZGP1, BCAP31, C1R, C3, C4A, C4B, C4BPA, C5, C8B, CCAR1, CD248, CD81, CD9, CFH, CLU, CNDP1, COBL, COL18A1, CPB2, CPN2, CRTAC1, CTNNB1, DCD, DECR1, DIAPH2

Column: Datasheet1.pdf-1-ECM1
Genes (34): EEF1A1, EEF1A2, EPB42, ERLEC1, F10, F12, F13A1, FAM177A1, FAM185A, FGB, FGG, FN1, GNPNAT1, GOLGA3, GPD2, GPLD1, GPX3, HABP2, HBA1, HBB, HSP90AA1, IGFALS, IGLL5, INSR, ITGB1, ITIH1, ITIH2, ITIH3, KLHDC8A, LBP, LCAT, LMNA, LPA, LRG1

Column: Datasheet1.pdf-4-MDH1
Genes (32): C1orf56, MGA, MORC3, NCAM1, NCKAP1, NUCLEOLIN, PES1, PGK1, PGLYRP2, PHLDA1, PLA2G7, PLTP, PODXL, PON1, PON3, PRKCSH, PROS1, PROZ, PSAP, PSMD7, RANBP2, RBP4, RMDN1, SAA2, SAA4, SDCBP, SERPINA1, SERPINA10, SERPINA2, SERPINA4, SERPINA6, SERPINF2

Column: Datasheet1.pdf-5-SERPING1
Genes (18): SLC4A1, SMC5, SNW1, SPARCL1, SPP2, SRRM2, STXBP1, TFRC, TMX1, TPM1, TPM3, TPM4, TTR, UCN, USP16, VANGL2, VTN, YWHAZ
